Paper: PMC12847219
Source: Rummagene, which extracts columns of genes from supplementary tables. Genes are given as human symbols even where the study used another organism, and not in the table's order.

Column: 10238_2025_1885_MOESM1_ESM.docx-4-Unnamed_0; 10238_2025_1885_MOESM2_ESM.xlsx-Sheet3-Supplemental_Table_3_Co-occurrence_and_mutually_exclusive_mutation_events_involving_NF1_2_mutations_in_ccRCC
Genes (30): FLG, DNAH9, KDM5C, MUC16, SPEN, NEB, DST, TP53, FAT3, PTEN, TTN, LRP1B, CSMD1, LRP2, CSMD3, SYNE1, BIRC6, USH2A, KMT2D, MUC17, ATM, SETD2, PBRM1, PCLO, BAP1, HUWE1, MACF1, VHL, ANK3, HMCN1
